Gene lists read by software from the paper's tables and supplementary files (Rummagene). Names were converted to human gene symbols, whatever the organism studied; row order is not kept.

Genes (893): ABCA6, ABCD2, ABI3, ABI3BP, ACAP1, ACKR1, ACP5, ACSM5, ADA2, ADAM19, ADAMDEC1, ADAMTS8, ADGRE1, ADGRF1, ADGRG5, ADH1B, ADORA3, ADTRP, AGAP2, AICDA, AIF1, AIM2, AKR1C2, AKR7A3, ALOX5, ALOX5AP, AMPD1, ANGPTL1, ANKRD22, ANKRD44, ANXA8, ANXA8L1, AOAH, AP1S2, APBB1IP, APOBEC3A, APOBEC3D, APOBEC3G, APOBEC3H, APOBR, APOC1, APOC2, APOE, APOL3, APOL4, AQP9, AREG, ARHGAP15, ARHGAP25, ARHGAP30, ARHGAP9, ARHGEF6, ART4, ASB2, ASGR2, ATP6V0D2, ATP8B4, B2M, B4GALNT4, BARX1, BCL11B, BCL2A1, BHLHE41, BIN2, BIRC3, BLK, BPIFA1, BPIFB2, BTK, BTLA, C11orf21, C16orf54, C19orf38, C1QA, C1QB, C1QC, C1orf162, C1orf54, C3AR1, C5AR1, C7, CABYR, CADM3, CALCA, CALHM6, CAMK4, CARD16, CARD9, CARMIL2, CASKIN1, CASP1, CASP5, CASS4, CCDC141, CCDC170, CCL11, CCL13, CCL14, CCL17, CCL18, CCL19, CCL21, CCL22, CCL23, CCL3, CCL3L1, CCL4, CCL4L2, CCL5, CCL8, CCNA1, CCR1, CCR2, CCR4, CCR5, CCR6, CCR7, CCR8, CCRL2, CD101, CD14, CD163, CD180, CD19, CD1A, CD1B, CD1C, CD1D, CD1E, CD2, CD200R1, CD209, CD22, CD226, CD244, CD247, CD27, CD274, CD28, CD300A, CD300C, CD300LF, CD33, CD37, CD38, CD3D, CD3E, CD3G, CD4, CD40, CD40LG, CD48, CD5, CD52, CD53, CD6, CD68, CD69, CD7, CD70, CD72, CD74, CD79A, CD79B, CD80, CD84, CD86, CD8A, CD8B, CD96, CDA, CDHR4, CEACAM21, CEACAM4, CFP, CH25H, CHI3L1, CHI3L2, CHIT1, CHRDL1, CIBAR2, CIITA, CILP, CIMIP1, CLDN18, CLEC10A, CLEC12A, CLEC17A, CLEC2B, CLEC4A, CLEC4D, CLEC4E, CLEC5A, CLEC6A, CLEC7A, CLEC9A, CLIC5, CLMP, CMKLR1, CNR2, COL25A1, COL6A5, COL6A6, COLEC12, CORO1A, COTL1, CPA3, CPED1, CPLX2, CPNE5, CPS1, CPVL, CR1, CR2, CRLF1, CRTAM, CRYBB1, CSF1R, CSF2, CSF2RA, CSF2RB, CST6, CST7, CSTA, CTLA4, CTSE, CTSG, CTSS, CTSW, CX3CR1, CXCL10, CXCL11, CXCL12, CXCL13, CXCL14, CXCL6, CXCL9, CXCR3, CXCR4, CXCR5, CXCR6, CYBB, CYP27A1, CYP4F22, CYRIA, CYSLTR1, CYSLTR2, CYTH4, CYTIP, DAPP1, DCANP1, DCN, DCSTAMP, DDO, DES, DHRS9, DMBT1, DNAH9, DNAJC5B, DNASE1L3, DNASE2B, DOCK10, DOCK11, DOCK2, DOCK8, DOK2, DOK3, DPEP2, DPF3, DPT, DPYD, DTHD1, DUSP2, EBI3, EGR2, EMILIN2, EMP3, ENO3, EOMES, EPHB6, EPSTI1, ERAP2, EREG, ERICH3, ETNPPL, ETV7, EVI2A, EVI2B, EXOC3L4, F13A1, FABP3, FABP4, FAM216B, FAM78A, FAS, FASLG, FCER1A, FCER1G, FCER2, FCGR1A, FCGR2A, FCGR2B, FCGR2C, FCGR3A, FCMR, FCN1, FCRL1, FCRL2, FCRL3, FCRL4, FCRL5, FCRL6, FCRLA, FDCSP, FERMT3, FFAR4, FGA, FGB, FGD2, FGD3, FGG, FGL1, FGL2, FGR, FHAD1, FLI1, FLT3, FLT3LG, FMO1, FMO2, FOLR2, FOXP3, FPR1, FPR2, FPR3, FUT7, FXYD1, FXYD4, FYB1, GAB3, GABRP, GAL3ST4, GAPT, GAS7, GATA3, GBP1, GBP2, GBP4, GBP5, GBP6, GFI1, GFRA1, GFRA2, GGTA1, GHRL, GIMAP1, GIMAP2, GIMAP4, GIMAP5, GIMAP6, GIMAP7, GIMAP8, GLIPR1, GLIPR2, GLTPD2, GMFG, GNG2, GNGT2, GNLY, GP1BA, GPA33, GPBAR1, GPM6A, GPNMB, GPR132, GPR141, GPR171, GPR174, GPR18, GPR183, GPR25, GPR34, GPR55, GPR65, GPR68, GPR82, GPR84, GPX2, GRAP2, GYPC, GZMA, GZMB, GZMH, GZMK, GZMM, HAMP, HAPLN3, HAVCR2, HCK, HCLS1, HCST, HDC, HGF, HHIP, HHLA2, HK3, HLA-B, HLA-DMA, HLA-DMB, HLA-DOA, HLA-DOB, HLA-DPA1, HLA-DPB1, HLA-DQA1, HLA-DQA2, HLA-DQB1, HLA-DQB2, HLA-DRA, HLA-DRB1, HLA-DRB5, HLA-F, HLA-G, HOATZ, HOXC13, HPGDS, HS3ST3B1, HSD11B1, HTR7, HTRA4, HVCN1, ICOS, IDO1, IFFO1, IFI30, IFI44L, IFNG, IGSF6, IKZF1, IKZF3, IL10, IL10RA, IL12RB1, IL13RA2, IL15, IL16, IL18R1, IL18RAP, IL1A, IL1B, IL21R, IL22RA2, IL2RA, IL2RB, IL2RG, IL32, IL33, IL33R, IL37, IL4I1, IL5RA, IL7, IL7R, IL9R, INHA, INPP5D, IQGAP2, IRAG2, IRF1, IRF4, IRF8, ITGA4, ITGAD, ITGAL, ITGAM, ITGAX, ITGB2, ITGB7, ITK, ITM2A, ITPRIPL1, IVL, JAK3, JAKMIP1, JAML, JCHAIN, KBTBD8, KCNA3, KCNAB2, KCNE1, KCNJ10, KCNJ5, KCNK13, KCNMA1, KCNMB1, KEL, KIF1A, KIR2DL4, KLHDC7B, KLHL6, KLRB1, KLRC1, KLRC2, KLRC3, KLRC4, KLRD1, KLRG1, KLRK1, KMO, KRT5, L1CAM, LAG3, LAIR1, LAPTM5, LAT, LAT2, LAX1, LCK, LCP1, LCP2, LGALS2, LGSN, LILRA1, LILRA3, LILRA4, LILRA5, LILRA6, LILRB1, LILRB2, LILRB3, LILRB4, LILRB5, LPAR5, LPXN, LRRC25, LRRK2, LRRN3, LSP1, LST1, LTA, LTB, LTF, LY75, LY86, LY9, LYZ, MAFB, MAGEA1, MAGEA12, MAGEA2, MAGEA3, MAGEA6, MAP1LC3C, MAP4K1, MARCO, MATK, MCEMP1, MCOLN2, MEFV, MEI1, MEOX1, MFAP4, MILR1, MMP12, MMP25, MMP28, MMP3, MMP7, MMP9, MNDA, MPEG1, MRC1, MS4A1, MS4A14, MS4A2, MS4A4A, MS4A6A, MS4A7, MSC, MSMB, MSR1, MT1M, MYBPC2, MYBPH, MYO1F, MYO1G, NAV3, NCF1, NCF2, NCF4, NCKAP1L, NCR1, NCR3, NELL2, NFAM1, NFATC2, NIBAN3, NKG7, NLRC3, NLRC4, NLRC5, NLRP3, NPL, NPW, NR0B1, NRROS, NTNG1, NTRK2, NUGGC, OGN, OLR1, OSCAR, OSM, P2RX1, P2RX7, P2RY10, P2RY12, P2RY13, P2RY14, P2RY8, PAH, PARP15, PARVG, PATL2, PAX5, PDCD1, PDCD1LG2, PDE6G, PI16, PIGR, PIK3AP1, PIK3CD, PIK3CG, PIK3R5, PIK3R6, PILRA, PITX2, PKHD1L1, PLA2G2A, PLA2G2D, PLA2G4C, PLA2G7, PLAAT4, PLD4, PLEK, PLEKHO2, PLXDC2, PLXNC1, PNOC, POU2AF1, POU2F2, POU3F1, PPP1R16B, PPP2R2B, PRAM1, PRAME, PREX1, PRF1, PRG4, PRKCB, PRKCQ, PSMB9, PSTPIP1, PTAFR, PTCRA, PTGDR, PTGDS, PTGER4, PTGS1, PTPN22, PTPN7, PTPRC, PTPRCAP, PTPRO, PVALB, PVRIG, PYHIN1, RAB33A, RAB37, RAC2, RARRES1, RASAL3, RASGRF1, RASGRP2, RASGRP4, RASSF2, RASSF4, RBP5, RCOR2, RCSD1, RETN, RGL4, RGS1, RGS13, RGS18, RGS9, RHEX, RHOH, RIPOR2, RNASE2, RNASE6, ROS1, RP1, RRAD, RSPO1, RTN1, RTP5, RUBCNL, RUFY4, RUNX3, S100A8, S100B, S100P, S1PR4, SAA1, SAA2, SAA4, SAMD3, SAMD9L, SAMHD1, SAMSN1, SASH3, SCGB1A1, SCGB3A1, SCIMP, SCML4, SCN2B, SCN7A, SELL, SELP, SELPLG, SEPTIN1, SERPINA9, SERPINB9, SFTPA1, SFTPA2, SFTPC, SFTPD, SH2D1A, SH2D1B, SHISA3, SHISAL2A, SIGLEC1, SIGLEC10, SIGLEC11, SIGLEC14, SIGLEC5, SIGLEC6, SIGLEC7, SIGLEC8, SIGLEC9, SIRPA, SIRPB1, SIRPB2, SIRPG, SIT1, SKAP1, SLA, SLA2, SLAMF1, SLAMF6, SLAMF7, SLAMF8, SLC12A3, SLC14A2, SLC15A3, SLC16A14, SLC1A3, SLC24A4, SLC25A53, SLC28A3, SLC2A5, SLC2A9, SLC31A2, SLC37A2, SLC6A12, SLC6A20, SLC7A7, SLC8A1, SLC9A9, SLCO2B1, SLFN12L, SNX10, SNX20, SOWAHD, SP140, SPI1, SPIB, SPN, SPOCK2, SRGN, ST8SIA1, STAC, STAC3, STAP1, STAT4, STX11, SUCNR1, SUSD3, SVEP1, SYNE3, TAGAP, TARP, TASL, TBC1D10C, TBX21, TCF21, TCL1A, TDO2, TEKT1, TESPA1, TFEC, TFF1, THEMIS, TIFAB, TIGIT, TIMD4, TIPE2, TLR1, TLR10, TLR2, TLR4, TLR7, TLR8, TM6SF1, TMC8, TMEM119, TMEM150B, TMEM156, TMEM236, TMEM255A, TMEM273, TMEM52B, TMEM59L, TMIGD2, TNC, TNF, TNFAIP3, TNFAIP8, TNFRSF13B, TNFRSF13C, TNFRSF17, TNFRSF1B, TNFRSF8, TNFRSF9, TNFSF12-TNFSF13, TNFSF13B, TNFSF14, TNFSF8, TNIP3, TNNI2, TPK1, TPSAB1, TPSB2, TPSD1, TRABD2A, TRAF1, TRAF3IP3, TRAT1, TREM2, TREML1, TREML2, TRIM22, TRPV2, TSPAN32, TTC24, TXLNB, TYROBP, UBASH3A, UBD, VAV1, VCAM1, VNN1, VNN2, VPREB3, VSIG4, WAS, WDFY4, WDR72, WIPF1, WNK2, WNT10A, XAGE1B, XCL2, ZAP70, ZBED2, ZBP1, ZBTB32, ZC3H12D, ZEB2, ZNF683, ZNF80, ZNF804A, ZNF831
Column: Table2.XLS-Immunoscore_differential_genes-row_names_tT
Caption: Click here for additional data file

Genes (992): A2M, ABCA6, ABCA8, ABCA9, ABCD2, ABI3BP, ACAN, ACKR1, ACSM5, ACTA2, ACTG2, ADAM12, ADAM19, ADAM33, ADAMDEC1, ADAMTS12, ADAMTS15, ADAMTS16, ADAMTS2, ADAMTS4, ADAMTS5, ADAMTS8, ADAMTSL1, ADAMTSL2, ADGRA2, ADGRE1, ADGRF1, ADGRG5, ADH1B, ADORA3, AEBP1, AIF1, AIM2, AKR1B10, AKR1C1, AKR1C2, ALDH1A2, ALDH1A3, ALDH1L2, ALOX5, ALOX5AP, ALPK2, AMPD1, ANGPT1, ANGPTL1, ANGPTL2, ANK2, ANKRD44, ANOS1, ANTXR1, ANXA8, ANXA8L1, AOAH, AOC3, AOX1, APCDD1L, APLNR, APOC2, AQP1, AQP9, ARHGAP15, ARHGAP20, ARHGAP28, ARHGAP30, ARHGAP31, ARHGEF6, ARSI, ASPN, ATP10A, ATP6V0D2, ATP8B4, AXL, BARX1, BCAT1, BCHE, BCL2A1, BEND6, BGN, BHLHE22, BHLHE41, BICC1, BIN2, BLK, BNC2, BOC, BPIFA2, BRINP3, BTK, BTLA, C16orf54, C1QA, C1QB, C1QC, C1QTNF1, C1QTNF7, C1R, C1S, C1orf162, C3AR1, C5AR1, C5orf46, C7, CACNA1C, CACNA2D1, CACNG4, CADM3, CALD1, CALHM5, CALHM6, CAMK1G, CASQ2, CASS4, CBLN4, CCBE1, CCDC170, CCDC8, CCDC80, CCL11, CCL13, CCL14, CCL17, CCL18, CCL19, CCL2, CCL21, CCL22, CCL23, CCL8, CCN1, CCN2, CCN4, CCN5, CCR1, CCR2, CCR4, CCR5, CCR6, CCR7, CCR8, CD14, CD163, CD180, CD19, CD1A, CD1B, CD1C, CD1E, CD2, CD200, CD200R1, CD209, CD22, CD226, CD27, CD274, CD28, CD300C, CD300E, CD300LF, CD33, CD37, CD3E, CD3G, CD4, CD40LG, CD48, CD5, CD52, CD53, CD69, CD79A, CD79B, CD80, CD84, CD86, CD93, CDH11, CDH13, CDH2, CDH23, CDO1, CEACAM21, CEACAM4, CEMIP, CH25H, CHIT1, CHRDL1, CHRNA1, CHSY3, CIBAR2, CILP, CILP2, CKMT1A, CKMT1B, CLEC10A, CLEC12A, CLEC17A, CLEC4A, CLEC4D, CLEC4E, CLEC4G, CLEC5A, CLEC7A, CLMP, CLSTN2, CLXN, CMKLR1, CMKLR2, CNN1, CNR2, CNRIP1, COL10A1, COL11A1, COL12A1, COL13A1, COL14A1, COL15A1, COL16A1, COL1A1, COL1A2, COL3A1, COL5A1, COL5A2, COL5A3, COL6A1, COL6A2, COL6A3, COL6A5, COL6A6, COL8A1, COL8A2, COLEC12, COMP, CORIN, COX7A1, CPA3, CPEB1, CPED1, CPLX2, CPNE5, CPVL, CPXM1, CPXM2, CPZ, CR1, CRISPLD2, CRTAM, CSDC2, CSF1R, CSF2RA, CSF2RB, CSMD2, CST6, CTHRC1, CTLA4, CTSE, CTSG, CTSK, CX3CR1, CXCL10, CXCL11, CXCL12, CXCL13, CXCL14, CXCL6, CXCL9, CXCR5, CYBB, CYP1B1, CYP26A1, CYP4F11, CYP4F3, CYRIA, CYS1, CYSLTR1, CYSLTR2, CYTH4, CYTIP, CYTL1, DAB2, DACT1, DACT3, DCANP1, DCN, DCSTAMP, DDC, DDR2, DES, DHRS9, DIO2, DIO3, DKK2, DKK3, DLG2, DMBT1, DNAJC5B, DOCK10, DOCK11, DOCK2, DOCK8, DOK2, DOK5, DPEP1, DPEP2, DPT, DTHD1, ECM2, ECRG4, EDIL3, EDNRA, EGR2, EGR3, ELFN2, ELN, EMILIN1, ENOX1, EOMES, EPB41L2, EPHA3, EPHB6, EPYC, ETNPPL, EVI2A, EVI2B, F13A1, F5, FABP4, FAM131B, FAM13C, FAM180A, FAM216B, FAP, FAT3, FAT4, FBLN1, FBLN2, FBN1, FBXL7, FCER1A, FCER1G, FCER2, FCGBP, FCGR1A, FCGR2A, FCGR2B, FCGR2C, FCGR3A, FCGR3B, FCMR, FCN1, FCRL1, FCRL2, FCRL3, FCRL5, FCRLA, FDCSP, FERMT3, FEZ1, FGA, FGB, FGD2, FGD5, FGF1, FGF14, FGF2, FGF7, FGL1, FGL2, FHL1, FHOD3, FIBIN, FILIP1L, FLI1, FLNC, FLRT2, FLT3, FMO1, FMO2, FMO3, FMOD, FN1, FNDC1, FOLR2, FOXF2, FOXP3, FPR1, FPR2, FPR3, FREM1, FRMD6, FSTL1, FUT7, FXYD1, FXYD4, FYB1, GAL3ST4, GALNT15, GALNT17, GAP43, GAPT, GAS1, GAS6, GAS7, GATA5, GBP5, GBP6, GCSAML, GDF5, GFPT2, GFRA1, GFRA2, GGTA1, GHR, GIMAP4, GIMAP6, GIMAP8, GJA5, GJD3, GLI1, GLIPR1, GLT8D2, GLTPD2, GNG2, GPC6, GPNMB, GPR141, GPR174, GPR176, GPR183, GPR34, GPR65, GPR68, GPR84, GPR87, GPR88, GPX2, GREM1, GRIP2, GRP, GSTM5, GXYLT2, GYPC, GZMK, HAPLN3, HAS2, HAVCR2, HCK, HDC, HECW1, HEG1, HEPH, HGD, HGF, HHIP, HHLA2, HK3, HLA-DMB, HLA-DOA, HLA-DPA1, HLA-DPB1, HLA-DQA1, HLA-DQA2, HLA-DQB1, HLA-DQB2, HLA-DRA, HLA-DRB1, HLA-DRB5, HMCN1, HPGDS, HR, HRH2, HS3ST2, HS3ST3A1, HS3ST3B1, HSD11B1, HSPB2, HSPB6, HSPB7, HTR2A, HTR7, HTRA1, HTRA3, IBSP, ICOS, IGDCC4, IGF1, IGF2, IGFL2, IGSF21, IGSF6, IKZF1, IKZF3, IL10, IL10RA, IL12RB1, IL13RA2, IL16, IL21R, IL22RA2, IL2RA, IL5RA, IL7R, INHA, INHBA, INMT, INSL4, INSYN2B, IQSEC3, IRAG1, IRAG2, IRF4, IRF8, ISLR, ISLR2, ISM1, ITGA11, ITGA4, ITGA8, ITGA9, ITGAL, ITGAM, ITGB2, ITGB3, ITGB8, ITGBL1, ITIH3, ITIH5, ITK, IVL, JAKMIP2, JAML, JCHAIN, JPH2, KBTBD8, KCNA3, KCNA5, KCNE1, KCNJ5, KCNK13, KCNMA1, KCNMB1, KCNN3, KCNQ5, KCTD12, KERA, KIAA0408, KIAA1755, KIRREL1, KLHL4, KLHL6, KLRB1, KRT14, KRT5, L1CAM, LAIR1, LAMA2, LAMA4, LAMP5, LAPTM5, LAT2, LAX1, LAYN, LCP1, LCP2, LDLRAD4, LGI2, LILRA1, LILRA4, LILRA5, LILRA6, LILRB1, LILRB2, LILRB3, LILRB4, LILRB5, LMOD1, LOX, LOXL1, LRFN5, LRP1, LRRC15, LRRC17, LRRC25, LRRC4C, LRRN4, LRRN4CL, LSAMP, LSP1, LST1, LTA, LTBP2, LTF, LUM, LY6H, LY86, LY9, LYZ, MAFB, MAGEL2, MAMDC2, MAP1LC3C, MARCO, MATK, MATN3, MCEMP1, MCHR1, MDGA1, MEDAG, MEI1, MEIS3, MEOX1, MEOX2, MFAP2, MFAP4, MFAP5, MGP, MME, MMP1, MMP11, MMP12, MMP13, MMP16, MMP2, MMP3, MMP7, MMP9, MMRN1, MN1, MNDA, MOXD1, MPEG1, MRC1, MRC2, MRGPRF, MS4A1, MS4A2, MS4A4A, MS4A6A, MS4A7, MSC, MSR1, MSRB3, MT1M, MUC16, MXRA5, MXRA8, MYH11, MYLK, MYOCD, NALCN, NAP1L3, NAV3, NBL1, NCAM2, NCF1, NCF2, NCKAP1L, NEGR1, NETO1, NEXN, NFAM1, NFATC2, NID2, NKD2, NLRC4, NLRP12, NLRP3, NOX4, NPR3, NPTX2, NPW, NR0B1, NRK, NTM, NTRK3, NUDT10, NUGGC, NXPH3, OGN, OLFML1, OLFML2B, OLR1, OMD, OSCAR, P2RX1, P2RX7, P2RY10, P2RY12, P2RY13, P2RY8, PABPC5, PAH, PALM2AKAP2, PAMR1, PAX5, PCDH7, PCDHGA12, PCDHGA9, PCDHGB7, PCOLCE, PCSK5, PDCD1LG2, PDE1A, PDE1B, PDGFRA, PDGFRB, PDLIM3, PDPN, PDZRN3, PDZRN4, PEG3, PGR, PI15, PI16, PIEZO2, PIK3AP1, PIK3CG, PIK3R5, PIK3R6, PILRA, PKNOX2, PLA2G2A, PLA2G2D, PLA2G5, PLAC9, PLAU, PLD4, PLEK, PLN, PLPP4, PLPP7, PLPPR4, PLXDC2, PLXNA4, PLXNC1, PMP22, PNOC, PODN, PODNL1, POSTN, POU2AF1, POU2F2, PPBP, PPFIA2, PPP1R16B, PPP2R2B, PRDM6, PRELP, PRG4, PRICKLE1, PRKCB, PRKG1, PRND, PRR5L, PRRX1, PTAFR, PTGDR, PTGDS, PTGER4, PTGIR, PTGIS, PTGS1, PTPN22, PTPRC, PTPRD, PTPRO, PTX3, PYHIN1, RAI2, RANBP3L, RARRES1, RARRES2, RASGRF2, RASGRP2, RASGRP4, RASSF2, RBMS3, RCSD1, RECK, RELN, REM1, RFLNA, RGS1, RGS13, RGS18, RGS22, RGS4, RHEX, RHOJ, RNASE2, RNASE6, ROBO2, ROR1, ROR2, ROS1, RSPO1, RTN1, RUBCNL, RUNX1T1, RYR2, S100B, S100P, SAA1, SAA2, SAMD3, SAMHD1, SAMSN1, SASH3, SCARF2, SCGB1A1, SCIMP, SCN2B, SCN7A, SCT, SCUBE3, SELL, SELPLG, SEMA3A, SEMA3D, SEMA5A, SERPINE1, SERPINF1, SERPING1, SFRP2, SFRP4, SFTPC, SGCA, SGCD, SGIP1, SH2D1A, SHANK1, SHISA3, SIGLEC1, SIGLEC10, SIGLEC11, SIGLEC12, SIGLEC14, SIGLEC5, SIGLEC6, SIGLEC7, SIGLEC8, SIGLEC9, SIRPA, SIRPB1, SIRPB2, SIT1, SLA, SLAMF1, SLAMF6, SLAMF7, SLAMF8, SLC16A2, SLC18A2, SLC1A3, SLC1A7, SLC2A5, SLC2A9, SLC37A2, SLC7A7, SLC9A9, SLCO2B1, SLIT2, SLIT3, SMOC2, SNAI2, SNX20, SPARC, SPARCL1, SPI1, SPIB, SPN, SPOCK1, SPON1, SPP1, SPSB4, SRPX, SSC5D, SSPN, ST6GALNAC5, ST8SIA1, STAB1, STAB2, STAC, STAP1, STMN2, STON1, SUCNR1, SUGCT, SULF1, SULF2, SV2B, SVEP1, SYNDIG1, SYNE3, SYNPO2, TAGAP, TAGLN, TASL, TBX4, TBX5, TCEAL7, TCF21, TCF4, TCL1A, TDO2, TENM4, TESPA1, TFEC, TFPI2, TGFB3, TGFBI, THBS1, THBS2, THEMIS, THY1, TIFAB, TIGIT, TIMP2, TIMP3, TIPE2, TLL1, TLR10, TLR4, TLR7, TLR8, TM4SF18, TM6SF2, TMEM119, TMEM130, TMEM150B, TMEM158, TMEM200A, TMEM236, TMEM255A, TMEM273, TMEM47, TNC, TNFAIP6, TNFRSF11B, TNFRSF13B, TNFRSF17, TNFRSF8, TNFRSF9, TNFSF13B, TNFSF4, TNFSF8, TNN, TPSAB1, TPSB2, TPSD1, TRAF3IP3, TRAT1, TREM2, TRPV2, TSHZ2, TSHZ3, TSPAN2, TWIST1, TXLNB, TYROBP, UBE2QL1, UNC5B, UNC5C, VAT1L, VCAM1, VCAN, VGLL3, VNN2, VSIG4, WAS, WDFY4, WDR72, WIPF1, WNT10A, WNT2, WNT7A, WSCD2, WT1, XIRP1, XPNPEP2, XYLT1, ZBP1, ZEB1, ZEB2, ZFPM2, ZNF365, ZNF366, ZNF385D, ZNF423, ZNF469, ZNF521, ZNF831
Column: Table2.XLS-stromalscore_differential_genes-row_names_tT
Caption: Click here for additional data file

Genes (490): ABCA6, ABCD2, ABI3BP, ACKR1, ACSM5, ADAM19, ADAMDEC1, ADAMTS8, ADGRE1, ADGRF1, ADGRG5, ADH1B, ADORA3, AIF1, AIM2, ALOX5, ALOX5AP, AMPD1, ANGPTL1, ANKRD44, ANXA8, ANXA8L1, AOAH, APOC2, AQP9, ARHGAP15, ARHGAP30, ARHGEF6, ATP6V0D2, ATP8B4, BCL2A1, BHLHE41, BIN2, BLK, BTK, BTLA, C16orf54, C1QA, C1QB, C1QC, C1orf162, C3AR1, C5AR1, C7, CADM3, CALHM6, CASS4, CCDC170, CCL11, CCL13, CCL14, CCL17, CCL18, CCL19, CCL21, CCL22, CCL23, CCL8, CCR1, CCR2, CCR4, CCR5, CCR6, CCR7, CCR8, CD14, CD163, CD180, CD19, CD1A, CD1B, CD1C, CD1E, CD2, CD200R1, CD209, CD22, CD226, CD27, CD274, CD28, CD300C, CD300LF, CD33, CD37, CD3E, CD3G, CD4, CD40LG, CD48, CD5, CD52, CD53, CD69, CD79A, CD79B, CD80, CD84, CD86, CEACAM21, CEACAM4, CH25H, CHIT1, CHRDL1, CIBAR2, CILP, CLEC10A, CLEC12A, CLEC17A, CLEC4A, CLEC4D, CLEC4E, CLEC5A, CLEC7A, CLMP, CMKLR1, CNR2, COL6A5, COL6A6, COLEC12, CPA3, CPED1, CPNE5, CPVL, CR1, CRTAM, CSF1R, CSF2RA, CSF2RB, CST6, CTLA4, CTSE, CTSG, CX3CR1, CXCL10, CXCL11, CXCL12, CXCL13, CXCL14, CXCL6, CXCL9, CXCR5, CYBB, CYRIA, CYSLTR1, CYSLTR2, CYTH4, CYTIP, DCANP1, DCN, DCSTAMP, DES, DHRS9, DMBT1, DNAJC5B, DOCK10, DOCK11, DOCK2, DOCK8, DOK2, DPEP2, DPT, DTHD1, EGR2, EOMES, EPHB6, EVI2A, EVI2B, F13A1, FABP4, FAM216B, FCER1A, FCER1G, FCER2, FCGR1A, FCGR2A, FCGR2B, FCGR2C, FCGR3A, FCMR, FCN1, FCRL1, FCRL2, FCRL3, FCRL5, FCRLA, FDCSP, FERMT3, FGD2, FGL2, FLI1, FLT3, FMO1, FMO2, FOLR2, FOXP3, FPR1, FPR2, FPR3, FUT7, FXYD1, FYB1, GAL3ST4, GAPT, GAS7, GBP5, GBP6, GFRA1, GFRA2, GGTA1, GIMAP4, GIMAP6, GIMAP8, GLIPR1, GNG2, GPNMB, GPR141, GPR174, GPR183, GPR34, GPR65, GPR68, GPR84, GYPC, GZMK, HAPLN3, HAVCR2, HCK, HDC, HGF, HHIP, HHLA2, HK3, HLA-DMB, HLA-DOA, HLA-DPA1, HLA-DPB1, HLA-DQA1, HLA-DQA2, HLA-DQB1, HLA-DQB2, HLA-DRA, HLA-DRB1, HLA-DRB5, HPGDS, HS3ST3B1, HSD11B1, HTR7, ICOS, IGSF6, IKZF1, IKZF3, IL10, IL10RA, IL12RB1, IL13RA2, IL16, IL21R, IL22RA2, IL2RA, IL5RA, IL7R, IRAG2, IRF4, IRF8, ITGA4, ITGAL, ITGAM, ITGB2, ITK, IVL, JAML, JCHAIN, KBTBD8, KCNA3, KCNE1, KCNJ5, KCNK13, KCNMA1, KCNMB1, KLHL6, KLRB1, KRT5, L1CAM, LAIR1, LAPTM5, LAT2, LAX1, LCP1, LCP2, LILRA1, LILRA4, LILRA5, LILRA6, LILRB1, LILRB2, LILRB3, LILRB4, LILRB5, LRRC25, LSP1, LST1, LTA, LTF, LY86, LY9, LYZ, MAFB, MAP1LC3C, MARCO, MATK, MCEMP1, MEI1, MEOX1, MFAP4, MMP12, MMP3, MMP7, MMP9, MNDA, MPEG1, MRC1, MS4A1, MS4A2, MS4A4A, MS4A6A, MS4A7, MSC, MSR1, MT1M, NAV3, NCF1, NCF2, NCKAP1L, NFAM1, NFATC2, NLRC4, NLRP3, NUGGC, OGN, OLR1, OSCAR, P2RX1, P2RX7, P2RY10, P2RY12, P2RY13, P2RY8, PAX5, PDCD1LG2, PI16, PIK3AP1, PIK3CG, PIK3R5, PIK3R6, PILRA, PLA2G2A, PLA2G2D, PLD4, PLEK, PLXDC2, PLXNC1, PNOC, POU2AF1, POU2F2, PPP1R16B, PPP2R2B, PRG4, PRKCB, PTAFR, PTGDR, PTGDS, PTGER4, PTGS1, PTPN22, PTPRC, PTPRO, PYHIN1, RARRES1, RASGRP2, RASGRP4, RASSF2, RCSD1, RGS1, RGS13, RGS18, RHEX, RNASE2, RNASE6, ROS1, RSPO1, RTN1, RUBCNL, S100B, SAA1, SAA2, SAMD3, SAMHD1, SAMSN1, SASH3, SCGB1A1, SCIMP, SCN2B, SCN7A, SELL, SELPLG, SFTPC, SH2D1A, SHISA3, SIGLEC1, SIGLEC10, SIGLEC11, SIGLEC14, SIGLEC5, SIGLEC6, SIGLEC7, SIGLEC8, SIGLEC9, SIRPA, SIRPB1, SIRPB2, SIT1, SLA, SLAMF1, SLAMF6, SLAMF7, SLAMF8, SLC1A3, SLC2A5, SLC2A9, SLC37A2, SLC7A7, SLC9A9, SLCO2B1, SNX20, SPI1, SPIB, SPN, ST8SIA1, STAC, STAP1, SUCNR1, SVEP1, SYNE3, TAGAP, TASL, TCF21, TCL1A, TDO2, TESPA1, TFEC, THEMIS, TIFAB, TIGIT, TIPE2, TLR10, TLR4, TLR7, TLR8, TMEM119, TMEM150B, TMEM236, TMEM255A, TMEM273, TNC, TNFRSF13B, TNFRSF17, TNFRSF8, TNFRSF9, TNFSF13B, TNFSF8, TPSAB1, TPSB2, TPSD1, TRAF3IP3, TRAT1, TREM2, TRPV2, TXLNB, TYROBP, VCAM1, VNN2, VSIG4, WAS, WDFY4, WIPF1, WNT10A, ZBP1, ZEB2, ZNF831
Column: Table2.XLS-Overlapping_genes-下调基因
Caption: Click here for additional data file

Genes (35): AKR1C2, AKR7A3, B4GALNT4, BARX1, CABYR, COL25A1, CPLX2, CRLF1, ENO3, ETNPPL, FGA, FGB, FGL1, FXYD4, GLTPD2, GPX2, HOXC13, INHA, KIF1A, LGSN, MAGEA1, MAGEA2, MAGEA3, MSMB, NPW, NR0B1, PAH, PITX2, S100P, SLC14A2, SLC16A14, TFF1, TMEM59L, WDR72, WNK2
Column: Table2.XLS-Overlapping_genes-上调基因
Caption: Click here for additional data file

Genes (525): ABCA6, ABCD2, ABI3BP, ACKR1, ACSM5, ADAM19, ADAMDEC1, ADAMTS8, ADGRE1, ADGRF1, ADGRG5, ADH1B, ADORA3, AIF1, AIM2, AKR1C2, AKR7A3, ALOX5, ALOX5AP, AMPD1, ANGPTL1, ANKRD44, ANXA8, ANXA8L1, AOAH, APOC2, AQP9, ARHGAP15, ARHGAP30, ARHGEF6, ATP6V0D2, ATP8B4, B4GALNT4, BARX1, BCL2A1, BHLHE41, BIN2, BLK, BTK, BTLA, C16orf54, C1QA, C1QB, C1QC, C1orf162, C3AR1, C5AR1, C7, CABYR, CADM3, CALHM6, CASS4, CCDC170, CCL11, CCL13, CCL14, CCL17, CCL18, CCL19, CCL21, CCL22, CCL23, CCL8, CCR1, CCR2, CCR4, CCR5, CCR6, CCR7, CCR8, CD14, CD163, CD180, CD19, CD1A, CD1B, CD1C, CD1E, CD2, CD200R1, CD209, CD22, CD226, CD27, CD274, CD28, CD300C, CD300LF, CD33, CD37, CD3E, CD3G, CD4, CD40LG, CD48, CD5, CD52, CD53, CD69, CD79A, CD79B, CD80, CD84, CD86, CEACAM21, CEACAM4, CH25H, CHIT1, CHRDL1, CIBAR2, CILP, CLEC10A, CLEC12A, CLEC17A, CLEC4A, CLEC4D, CLEC4E, CLEC5A, CLEC7A, CLMP, CMKLR1, CNR2, COL25A1, COL6A5, COL6A6, COLEC12, CPA3, CPED1, CPLX2, CPNE5, CPVL, CR1, CRLF1, CRTAM, CSF1R, CSF2RA, CSF2RB, CST6, CTLA4, CTSE, CTSG, CX3CR1, CXCL10, CXCL11, CXCL12, CXCL13, CXCL14, CXCL6, CXCL9, CXCR5, CYBB, CYRIA, CYSLTR1, CYSLTR2, CYTH4, CYTIP, DCANP1, DCN, DCSTAMP, DES, DHRS9, DMBT1, DNAJC5B, DOCK10, DOCK11, DOCK2, DOCK8, DOK2, DPEP2, DPT, DTHD1, EGR2, ENO3, EOMES, EPHB6, ETNPPL, EVI2A, EVI2B, F13A1, FABP4, FAM216B, FCER1A, FCER1G, FCER2, FCGR1A, FCGR2A, FCGR2B, FCGR2C, FCGR3A, FCMR, FCN1, FCRL1, FCRL2, FCRL3, FCRL5, FCRLA, FDCSP, FERMT3, FGA, FGB, FGD2, FGL1, FGL2, FLI1, FLT3, FMO1, FMO2, FOLR2, FOXP3, FPR1, FPR2, FPR3, FUT7, FXYD1, FXYD4, FYB1, GAL3ST4, GAPT, GAS7, GBP5, GBP6, GFRA1, GFRA2, GGTA1, GIMAP4, GIMAP6, GIMAP8, GLIPR1, GLTPD2, GNG2, GPNMB, GPR141, GPR174, GPR183, GPR34, GPR65, GPR68, GPR84, GPX2, GYPC, GZMK, HAPLN3, HAVCR2, HCK, HDC, HGF, HHIP, HHLA2, HK3, HLA-DMB, HLA-DOA, HLA-DPA1, HLA-DPB1, HLA-DQA1, HLA-DQA2, HLA-DQB1, HLA-DQB2, HLA-DRA, HLA-DRB1, HLA-DRB5, HOXC13, HPGDS, HS3ST3B1, HSD11B1, HTR7, ICOS, IGSF6, IKZF1, IKZF3, IL10, IL10RA, IL12RB1, IL13RA2, IL16, IL21R, IL22RA2, IL2RA, IL5RA, IL7R, INHA, IRAG2, IRF4, IRF8, ITGA4, ITGAL, ITGAM, ITGB2, ITK, IVL, JAML, JCHAIN, KBTBD8, KCNA3, KCNE1, KCNJ5, KCNK13, KCNMA1, KCNMB1, KIF1A, KLHL6, KLRB1, KRT5, L1CAM, LAIR1, LAPTM5, LAT2, LAX1, LCP1, LCP2, LGSN, LILRA1, LILRA4, LILRA5, LILRA6, LILRB1, LILRB2, LILRB3, LILRB4, LILRB5, LRRC25, LSP1, LST1, LTA, LTF, LY86, LY9, LYZ, MAFB, MAGEA1, MAGEA2, MAGEA3, MAP1LC3C, MARCO, MATK, MCEMP1, MEI1, MEOX1, MFAP4, MMP12, MMP3, MMP7, MMP9, MNDA, MPEG1, MRC1, MS4A1, MS4A2, MS4A4A, MS4A6A, MS4A7, MSC, MSMB, MSR1, MT1M, NAV3, NCF1, NCF2, NCKAP1L, NFAM1, NFATC2, NLRC4, NLRP3, NPW, NR0B1, NUGGC, OGN, OLR1, OSCAR, P2RX1, P2RX7, P2RY10, P2RY12, P2RY13, P2RY8, PAH, PAX5, PDCD1LG2, PI16, PIK3AP1, PIK3CG, PIK3R5, PIK3R6, PILRA, PITX2, PLA2G2A, PLA2G2D, PLD4, PLEK, PLXDC2, PLXNC1, PNOC, POU2AF1, POU2F2, PPP1R16B, PPP2R2B, PRG4, PRKCB, PTAFR, PTGDR, PTGDS, PTGER4, PTGS1, PTPN22, PTPRC, PTPRO, PYHIN1, RARRES1, RASGRP2, RASGRP4, RASSF2, RCSD1, RGS1, RGS13, RGS18, RHEX, RNASE2, RNASE6, ROS1, RSPO1, RTN1, RUBCNL, S100B, S100P, SAA1, SAA2, SAMD3, SAMHD1, SAMSN1, SASH3, SCGB1A1, SCIMP, SCN2B, SCN7A, SELL, SELPLG, SFTPC, SH2D1A, SHISA3, SIGLEC1, SIGLEC10, SIGLEC11, SIGLEC14, SIGLEC5, SIGLEC6, SIGLEC7, SIGLEC8, SIGLEC9, SIRPA, SIRPB1, SIRPB2, SIT1, SLA, SLAMF1, SLAMF6, SLAMF7, SLAMF8, SLC14A2, SLC16A14, SLC1A3, SLC2A5, SLC2A9, SLC37A2, SLC7A7, SLC9A9, SLCO2B1, SNX20, SPI1, SPIB, SPN, ST8SIA1, STAC, STAP1, SUCNR1, SVEP1, SYNE3, TAGAP, TASL, TCF21, TCL1A, TDO2, TESPA1, TFEC, TFF1, THEMIS, TIFAB, TIGIT, TIPE2, TLR10, TLR4, TLR7, TLR8, TMEM119, TMEM150B, TMEM236, TMEM255A, TMEM273, TMEM59L, TNC, TNFRSF13B, TNFRSF17, TNFRSF8, TNFRSF9, TNFSF13B, TNFSF8, TPSAB1, TPSB2, TPSD1, TRAF3IP3, TRAT1, TREM2, TRPV2, TXLNB, TYROBP, VCAM1, VNN2, VSIG4, WAS, WDFY4, WDR72, WIPF1, WNK2, WNT10A, ZBP1, ZEB2, ZNF831
Column: Table2.XLS-Overlapping_genes-总基因; Table2.XLS-Screening_m_prognostic_genes-Terms
Caption: Click here for additional data file

Paper: PMC8899515 (part 1 of 2)
